Source: Rummagene, which extracts columns of genes from supplementary tables. Genes are given as human symbols even where the study used another organism, and not in the table's order.

Genes (22): ALPL, BAMBI, BGLAP, BMPR1A, CDH11, CHAD, FGFR1, FGFR3, FZD7, FZD8, GATA2, NOG, OMD, PDGFRA, PPARG, RUNX2, SFRP4, SP7, SPP1, TNFRSF11B, TWIST1, WIF1
Column: 41598_2020_Article_67998.nxml--Gene_symbol
Caption: 20 of them were expressed > twofold higher in the CD56+ subset compared to CD**1**  Genes differentially expressed between CD56+ and CD146+ BMSC subsets from OA femoral head boneSPP1CHADBGLAPOMDWIF1SFRP4SP7TNFRSF11BRUNX2BAMBIPDGFRAFGFR3CDH11TWIST1BMPR1AFZD8FGFR1NOGFZD7ALPLPPARGGATA2

Paper: PMC7341749
